Paper: PMC11491396
Source: Rummagene, which extracts columns of genes from supplementary tables. Genes are given as human symbols even where the study used another organism, and not in the table's order.

Column: fonc-14-1407465.nxml-Table_2-Unnamed_0
Genes (10): TP53, FBXW7, LRP1B, FAT4, APC, SMAD4, CSMD3, PIK3CA, BRAF, KRAS

Column: Table1.xlsx-Supplementary_table_1-gene_name
Genes (29): RPL22, SLC71A1, KRAS, PLCL2, LRRC63, APC, ACVR2A, PIK3CA, TP53, CSMD3, LRRIQ1, OSMR, BMPR2, SRCAP, PINX1, NBPF1, GPR161, ESRP1, ICE2, ASPG, FBRSL1, ADNP, SOX7, RIMS2, MVK, AKAP7, RING1, RMDN3, BRAF
